Paper: PMC12650519
Source: Rummagene, which extracts columns of genes from supplementary tables. Genes are given as human symbols even where the study used another organism, and not in the table's order.

Column: biomolecules-15-01494.nxml-Table_1-Well
Genes (5): C6 CD80 F8 MAB21L3 MSH5
